Paper: PMC7473157
Source: Rummagene, which extracts columns of genes from supplementary tables. Genes are given as human symbols even where the study used another organism, and not in the table's order.

Column: Table_1.xls-Sheet1-TABLE_S1_29_overlapped_genes_in_two_independent_DLBCL_Gene_Expression_Omnibus_GEO_cohorts_GSE10846_420_samples_GSE98588_137_samples
Caption: We identified 29 overlapping genes (**Supplementary Table S1**)  Click here for additional data file
Genes (22): ZNF792, SUOX, SH3GLB2, HMGCS2, SLC2A13, TSEN2, CEMIP2, WDR90, LTB, GRB7, TEAD1, ABHD1, AIMP1, AKR7A3, RAB40C, ITGAV, LRMDA, SLFN5, RIMS2, MMP14, CAST, DSC2

Column: fonc-10-01520.nxml--Gene_markers
Caption: (TAMs), M0, M1, and M2 macrophages, neutrophils, and dendritic cells using TIMER and GEPIA (**Table 2**)  Correlation analysis between MMP14 and immune cell-related genes and markers, as assessed with Tumor Immune Estimation Resource (TIMER)CD19CD79ACD86CD115 (CSF1R)CCL2CD68IL10MMP9NCF2ACP5PLA2G7INOS (NOS2)IRF5COX2(PTGS2)CD163VSIG4MS4A4ACD66b (CEACAM8)CD11b (ITGAM)CCR7HLA-DPB1HLA-DQB1HLA-DRAHLA-DPA1BDCA-1(CD1C)BDCA-4(NRP1)CD11c (ITGAX)CD8ACD8BCD3DCD3ECD2KIR2DL1KIR2DL3KIR2DL4KIR3DL1KIR3DL2KIR3DL3KIR2DS4T-bet (TBX21)STAT4STAT1IFN-γ (IFNG)TNF-α (TNF)GATA3STAT6STAT5AIL13BCL6IL21STAT3IL17A
Genes (41): KIR3DL2, KIR2DL3, CCR7, KIR2DL4, STAT4, ACP5, CD8B, HLA-DPB1, CD79A, IL17A, CD3E, KIR3DL3, STAT5A, MS4A4A, CD86, IRF5, CD163, HLA-DPA1, CD68, STAT1, PLA2G7, CD19, GATA3, HLA-DRA, IL21, KIR2DS4, BCL6, KIR2DL1, IL10, CD2, CD8A, NCF2, CD3D, STAT6, MMP9, KIR3DL1, STAT3, CCL2, VSIG4, IL13, HLA-DQB1
